Paper: PMC12891929
Source: Rummagene, which extracts columns of genes from supplementary tables. Genes are given as human symbols even where the study used another organism, and not in the table's order.

Column: or-55-04-09068.nxml-Table_I-Gene_name
Genes (6): PTEN, GAPDH, ABCC2, ABCB1, BCL2, ABCG2
